Paper: PMC10576812
Source: Rummagene, which extracts columns of genes from supplementary tables. Genes are given as human symbols even where the study used another organism, and not in the table's order.

Column: 41467_2023_42239_MOESM6_ESM.xlsx-3c-Unnamed_8
Caption: Source data
Genes (6): AR, LIME1, LY6D, NPEPPS, RBP7, SLC2A4RG

Column: 41467_2023_42239_MOESM6_ESM.xlsx-S3d-Unnamed_1
Caption: Source data
Genes (67): AFF4, AR, ASCL1, ATF3, BMI1, CBFB, CNOT3, CREBBP, CTCF, E2F4, ELF1, EP300, ERG, ESR1, ETS1, EZH1, EZH2, FOS, FOXA1, GATA2, GLI2, GRHL2, H2AZ1, HIRA, HSF1, INTS11, JUN, JUND, KDM2B, KDM4A, KDM5B, KMT2A, KMT2D, MAFK, MAX, MAZ, MYC, MYOD1, NEUROG2, NR4A1, NRF1, PIAS1, POLR2A, POLR2M, POLR3D, POU2F1, RAG2, REPIN1, REST, RNF2, RUNX1, SPI1, SRF, STAT5B, SUMO2, TBXT, TCF7L1, TFAP2A, TP63, TRIM24, TRIM25, TRIM28, YY1, ZBTB48, ZFP69B, ZNF169, ZNF519

Column: 41467_2023_42239_MOESM6_ESM.xlsx-S3d-Unnamed_8
Caption: Source data
Genes (16): AR, E2F4, ESR1, ETV1, EZH2, FOXA1, GATA2, LMNA, MYC, POLR3D, SMARCA4, SPI1, SPIB, TRIM28, ZNF143, ZNF76

Column: 41467_2023_42239_MOESM6_ESM.xlsx-S3d-Unnamed_15
Caption: Source data
Genes (39): AR, BRD4, CEBPA, CEBPB, CHD8, CREB1, CTCF, EBF1, EMX1, ESR1, FOXA1, IRF1, JMJD1C, KDM1A, KDM5B, KDM6B, KLF11, KMT2A, LMO2, MED1, NCOR1, NR2F2, NR3C1, NR4A1, PIAS1, POLR2A, PPARG, RAD21, RELA, REPIN1, RUNX1, SATB1, SMAD1, SMC1A, SMC3, SRF, STAG1, STAT1, TBXT

Column: 41467_2023_42239_MOESM6_ESM.xlsx-S3d-Unnamed_22
Caption: Source data
Genes (32): AHR, AR, BCL6, BRD4, CDK9, CHD8, CTCF, E2F4, EP300, ESR1, FOXA1, FUS, GATA2, GATA3, GRIP1, KDM2B, LMO2, MAF, MED1, NR3C1, PBX1, PGR, POLR2A, RELA, RUNX1, SMC1A, SPI1, STAG1, TAL1, TBXT, TCF12, TCF7L1

Column: 41467_2023_42239_MOESM6_ESM.xlsx-S9b-Supplementary_Figure_9b
Caption: Source data
Genes (79): ABCC1, ACACA, AFF1, AKAP6, AR, B4GALT1, BAG1, BCAM, BDKRB1, CARM1, CDH11, CEBPA, CEBPD, CLGN, CROT, CTDSP1, DEGS1, ELK4, ELL2, FLNB, FUT6, FZD5, GGT1, GGTLC1, H6PD, HIP1, IDH1, IFNA1, IFT57, IQGAP2, JUN, KRT8, LIFR, MAPK14, MAPT, MED1, MICAL2, MYCBP2, NCOA6, NKX3-1, NMT2, NODAL, NR2C2, NR3C1, NRIP1, OTULINL, PAWR, PDLIM5, PIAS1, PIK3R1, PMAIP1, PMEPA1, PMM2, PNMA1, POU2F1, PRKCB, PTK2B, PTPN21, RELA, ROCK1, SEC24D, SIN3A, SIRT1, SLC25A37, SLC4A1AP, SMARCA2, SNTA1, SP1, SPDEF, TAOK3, TELO2, TRIM24, TRIM68, UBA3, WWC1, ZC3H3, ZC3HAV1, ZMIZ2, ZNF318
